Gene lists read by software from the paper's tables and supplementary files (Rummagene). Names were converted to human gene symbols, whatever the organism studied; row order is not kept.

Genes (75): ABHD5, ADK, ANKRD26, ANO10, AP3M1, ATP6V0E2, AXIN2, CASS4, CATSPERD, CCDC92, CCRL2, CCSER2, CD33, CDT1, CHD2, CRTC1, EMC10, EXOC8, FBXO31, FBXO5, GARIN5A, GLB1, HEMK2, HERC1, HINT3, LONP1, LRP3, LRRC27, MAFG, MARS2, MED26, NDUFAF4, NELFCD, NUP50, PAXBP1, PDIA4, PLA2G2C, POLH, PPHLN1, PPID, PTTG1IP, RAB12, RAD23B, RANBP3, RESF1, RFLNA, RFX2, RNF32, RTN3, SAMHD1, SELENOT, SERP1, SLC38A8, SNX16, SP5, SP8, SPOP, SPRTN, SRSF1, STK32C, SUPT4H1, TCF3, TFAM, THAP7, TMPPE, UBXN10, UQCR11, VPS13C, WDFY2, XPO5, YAF2, YPEL1, ZBTB21, ZNF219, ZWINT
Column: 41467_2019_9273_MOESM7_ESM.xlsx-With_Wnt3A-Unnamed_1
Caption: western blots analysis at 1/1000 dilution: β-catenin (cell signaling 9566 and 4176), TLE1 (sc-9121), TLE**3**  Supplementary Data 3

Genes (148): ABCA3, ABCF3, ACAD9, ADI1, ALKBH5, ANAPC2, AP3B1, APC, API5, ARHGEF37, ARMC6, ARPC1A, ASB7, ATF5, ATP5ME, ATP6V1F, B3GALT6, BLOC1S4, BRK1, C2orf42, CCDC127, CCHCR1, CCSER2, CDC34, CDT1, CHCHD4, CHMP2A, CISD1, CKS1B, CRB1, CRTC1, CSNK1A1, DHDDS, DNASE1, DSN1, DTL, DYNC2I1, EHMT1, EID2B, ELP6, EXOC8, EXOG, FADD, FBXO31, GNB1L, GNPTG, GOLGA2, GPI, GTF3A, GZF1, HNRNPM, HP1BP3, IL4I1, INTS7, IPMK, IRGQ, JMJD4, KCTD13, KDM8, KHDRBS1, LIAT1, LINS1, LRP3, LRRC27, MAN1B1, MAP3K11, MED26, MRPL14, MRPL17, MRS2, MTCH2, MYL5, MYPOP, NAT9, NDUFV3, NFYA, NGLY1, NOMO1, NOMO3, NPRL3, NUP62, OSER1, PARD6B, PARP6, PCNX3, PDRG1, PIGP, POLA2, POU2F1, PPP1CB, PRMT2, PTK2, PTPN23, RAB23, RAD23B, RANBP3, RAPGEF6, RFX2, RNF32, RNH1, RTL10, RTN3, SDF4, SDHA, SDR39U1, SELENOT, SERP1, SHC1, SLC38A12, SLX4, SMAD6, SMARCA4, SMG9, SNX16, SPATC1L, SPOP, SPRTN, SRRM5, SRSF1, SRSF10, SSNA1, STK32C, STX12, SUGP2, SUMF2, SWI5, TCF19, THAP12, THAP7, TIA1, TIGD5, TMED4, TMEM250, TMEM43, TMEM63B, TSLIG3A, TSR3, TTC3, UQCR11, USP10, UXS1, WDR4, XPO7, ZBTB41, ZC3H3, ZNF12, ZNF248, ZNF576
Column: 41467_2019_9273_MOESM7_ESM.xlsx-No_Wnt3A-Unnamed_1
Caption: western blots analysis at 1/1000 dilution: β-catenin (cell signaling 9566 and 4176), TLE1 (sc-9121), TLE**3**  Supplementary Data 3

Paper: PMC6426870
